Gene lists read by software from the paper's tables and supplementary files (Rummagene). Names were converted to human gene symbols, whatever the organism studied; row order is not kept.

Genes (6): G6PC2, SLC30A8, IGF2BP2, GCK, MTNR1B, CDKAL1
Column: zdb2939.nxml--Gene
Caption: SNPs in CDKAL1 were associated with HOMA-B (P ≤ 0.03) but not fasting glucose (**Table 3**)  Median HOMA-B by genotype and per-allele difference (95% CI) in HOMA-B11G6PC2MTNR1BGCKSLC30A8CDKAL1CDKN2A/BIGF2BP2Chr 11p12HHEX-IDE

Paper: PMC2780884
